Paper: PMC8172835
Gene lists read by software from the paper's tables and supplementary files (Rummagene). Names were converted to human gene symbols, whatever the organism studied; row order is not kept.

Column: 41467_2021_23599_MOESM3_ESM.xlsx-all-Supplementary_Data_1_LC-MS_MS_analysis_of_FLAG-GABARAPL1_and_FLAG-GABARAPL1Y49A_L50A_immunoprecipitates
Caption: of the differential interactome screen to identify substrates or adaptors of selective autophagy using GABARAPL**1**  Supplementary Data 1
Genes (2357): LSM12, GOT1, COPA, ATP2A2, MTMR1, HAT1, ROCK1, STIM1, EPB41L2, GDI2, STXBP1, PSMB7, ALDH7A1, NUDT5, RSRC1, ARIH2, DRC9, BSDC1, SMC5, HDLBP, AVL9, SND1, DHTKD1, PHTF1, MYL6, GALT, TCP1, GATC, RPS17, NDUFA2, CTPS2, VPS35L, PYGB, HCFC1, EIF4G2, DDX39A, KIF15, ECPAS, SIRT1, TAB3, RBBP4, SET, API5, COPE, NELFCD, GOLGA2, DNM2, CAD, MYO1B, CUL1, SLC25A22, DHX9, ANXA6, TRIR, SP1, CLSPN, CTH, PAPSS1, SF3B3, EIF2S3, PSMD6, STAM, HNRNPA0, PREPL, TP53I3, SFPQ, RCN2, SARS2, WNK3, USP10, GFM1, METAP1, TACC3, PREB, CTIF, EPS15L1, NCLN, MGA, OGA, AHCY, CAP2, VPS52, ATP6V1C1, THOC3, PFKP, TPD52, CNP, HSD17B4, PRPS1, KIF11, SPIN1, PPIL3, MPP1, RNH1, TIMM9, VPS41, CNDP2, SLC25A5, ITPK1, CWC22, DNAJC10, FNTA, RBM10, CDK9, ZW10, PLEKHA5, RRM1, SNX7, DDX5, ULK1, PSMB5, PBDC1, HIBCH, LEMD3, ACTG1, NME1-NME2, CALCOCO2, RPS13, SNRPD1, PPP4C, COMMD2, NCKAP1, NDUFA7, TSLIG3B, SRP68, RPS26, ROBO1, ANXA1, TPBG, OSBPL6, KMT2A, CAPRIN1, TSNAX, FAU, RPS11, DSC1, MKRN2, AASS, IDH3B, PABPN1, CYRIB, HGH1, MRPS23, GTF2B, SNX2, LARS1, H1-4, VDAC1, RNF138, GABARAPL2, CUL3, TRIM25, CSDE1, CCDC50, LSM3, COPG1, PUF60, SPTBN2, SNW1, EIF5, COL14A1, GSTP1, ADH5, ABR, PRDX6, IARS2, HIP1, KLC1, RAVER2, MOGS, RINT1, MAT2A, USP7, RPL22, TUBB, AGPS, DDX39B, PTPN11, GANAB, CCNE1, USP46, ALDH5A1, CHCHD3, RPL11, CORO1B, ACTN4, YWHAZ, TLK2, EIF3F, PFKFB2, NOLC1, GRPEL2, DNAJC2, NRBP1, OTUD6B, EPB41, KHDRBS1, PPP3CC, CITED2, STXBP3, NHP2, GCDH, CCAR1, NDUFS8, DARS2, PPP3CA, CCT7, PMPCA, PSMA7, CEPT1, SASS6, ERBIN, CBX1, EIF2B1, NTPCR, DPYSL2, CRACR2B, IVNS1ABP, TPT1, HAX1, CHD4, CACNA1H, RCC1, OTX1, KIF4A, UCHL3, OTUD4, UCK1, SRSF3, FKBP3, TXN2, SUMO1, TMED10, CCDC22, SKA3, TUBD1, EIF3I, MAVS, UBC, NUCLEOLIN, LANCL1, ANKRD17, MMS19, LARS2, PPM1B, NEDD1, RPP30, POR, UBXN7, MANF, CCDC138, RSU1, DYRK1A, PEBP1, TRIM28, INTS1, IMMT, STIP1, TPR, PLEC, TUBA1C, GALNT11, PSMD7, RPL10A, EIF3E, PA2G4, STK38L, TFIP11, SNRPG, TLE4, TSG101, GTF2F2, ELP2, HDGFL3, DYNC1I2, NMT1, NUDT16L1, TLE1, AKR1B15, AP2A1, USP14, ERH, BABAM1, CENPM, UFM1, NRDC, ADGRG4, MIF4GD, UBL5, STRN4, MDM4, ACLY, HSPB1, RBM6, THYN1, GLUL, TBC1D5, LUZP1, ZNF703, SYAP1, CDKL2, PPIL1, PDCD6IP, PPP1R8, GSR, GHITM, GORASP2, RB1CC1, ATIC, USP9X, ECI1, FUS, LRRC47, FAF1, EDEM3, GPX8, POLR2A, SEC63, PSME3, PSMA1, ATP5PF, P3H1, DNAAF10, DRAP1, DDI2, CCDC150, MAGED1, PCM1, AUNIP, HDAC8, CHCHD4, OSGEPL1, PDXK, STK31, ATXN10, HOMER3, TRIM26, ANAPC1, ZNF33A, HTATSF1, PPIL2, ATP6V1F, FLNB, CIRBP, ATP5F1C, MTR, LCA5L, HUWE1, SUPT5H, PTGES2, SPATA21, KPNA6, NCAPH, EIF2B2, DSP, EPHX1, ARRB2, PPP2R2A, MMP3, CEP55, GNB1, PDCL3, SRP19, NHERF1, CTTN, NHERF2, RFC3, TRAPPC6B, SNX5, PAFAH1B1, COPS7B, AUP1, FN3KRP, SMS, NOD1, DDX6, SCO2, CCDC124, EIF2B3, CWF19L1, EDF1, ANKRD11, ASMTL, BOLA2B, P4HA1, LSG1, VPS35, CNPY2, YTHDC2, POP1, SMC6, NOC4L, EXOC8, TSR1, SRXN1, CD2BP2, SEC22B, GATB, CLIC4, MFAP1, NAXE, CLP1, RRM2, SAFB, SERPINH1, UBA5, SLC25A11, FRA10AC1, UBXN1, RBM33, ZWINT, INTS13, ACAP2, DPF2, LIPA, AMPD1, RBBP7, TUBB4B, EEF2, NCSTN, SF3A1, GBF1, PLIN3, AFDN, NSFL1C, COPS7A, IL33R, LMNB2, AGK, CCT8, TOMM40, RIPK2, ARF4, ANO3, ATP5IF1, PARP1, WDFY4, VCL, STC2, NUP205, TIMM50, DLG1, PSMA3, NMD3, GMPPB, DDHD2, C1QBP, CAPZA2, MPV17, NDUFA6, AP2B1, NNT, CSPP1, GNB2, NAA40, BICD2, LAMB1, NDUFB3, AP1G1, HNRNPF, LANCL2, SUCLA2, FERMT2, LUC7L, OSBPL11, TEX30, PRKAR1A, CCDC177, TOMM22, VAC14, ACADVL, CC2D1B, GTF3C6, TIAL1, CAT, MEAF6, IDH2, ELOB, CDC50A, UQCRC2, NLK, RPS8, SCAMP1, NPM1, BMP2K, SH3GL1, MAP4K2, PCBP2, TOP3A, LBR, YWHAH, RPS21, USP25, FKBP15, PDCD2L, SUGP1, FAM50A, UBA3, IRS2, MTX2, LINGO4, SFXN1, POLR2B, SLC1A5, MTA2, PRPF40A, STAG2, TAF4, PRAF2, SNAPIN, PMVK, CCDC61, VAT1, AKAP1, PFKFB3, RPL24, MTAP, EEF1D, TAOK1, NELFB, ASPSCR1, SRP14, ABCF2, CHP1, ESYT1, PNP, PLOD1, PARP14, CLIC1, KLC3, KDM3B, THUMPD1, NUCB1, CKAP5, NOS1AP, CHORDC1, NSDHL, NME9, PUM1, ASAP2, CSTF2, HAUS8, LMO7, C2CD5, RPA2, EMC1, PRPF38B, HPRT1, CARS1, RBM23, GLG1, COPG2, NARS1, PHB1, HSPBP1, HACD3, EIF4A1, SEC23IP, RPLP2, TBC1D20, ANLN, POLR2E, CCDC30, DPH5, PIN4, TUBA1B, ABRAXAS2, ARFGAP1, CAMK2D, PRPSAP2, MCM5, HINT1, MAGED2, ATAD1, MAPK3, POMT1, TBC1D4, UNK, EHD4, CAMSAP1, RPL23A, MSN, CDK1, LTA4H, TP53BP1, TEX264, PRDM15, AHNAK2, SF3B1, ACP1, BZW2, PSMC4, ETF1, KIFBP, CLPX, CMBL, HOMER2, EMG1, SMG8, UMAD1, NUTF2, PSMD4, CHAF1B, HSPA14, C19orf44, ACOT9, RBM12, MTFP1, AP2M1, ARL15, IFT27, TRAP1, NUFIP2, GCAT, NUBP2, SDF2L1, UBA6, WDR82, LIMD1, NLE1, TAF15, SRM, EIF3L, SHMT2, NDUFS1, HECTD1, MT-CO2, DEK, CCT2, SAR1B, LMNA, FKBP1B, KIAA0753, PSME1, LMNB1, PGAM5, EIF3J, PRIM2, CELF2, LRTM3, LUC7L2, RPL19, DNAJA1, STX18, CERS2, BCAP31, SNX6, AUTS2, CEP290, MCRIP2, AHCYL1, GPHN, ERC1, CDK11B, MORC2, DDRGK1, CARM1, DLGAP5, AP1S1, HSPH1, CHD8, ADSL, PSMB6, UBP1, MAPRE1, IRF2BP1, HAUS5, PMM2, PCK2, GOPC, ACAD9, KIF1A, CSNK2B, CACHD1, VPS26A, DACH1, FIBP, CTSD, ATP5F1B, RPS9, MAPK6, PLCG1, IBA57, FAM199X, MOB2, LHX8, WDR20, CCDC47, LARP1, FKBP4, XPNPEP3, SYNJ1, FEN1, ATP6V1B2, NT5DC3, ATP4B, TXNDC17, RFK, PGM1, COMT, MADD, PCBD1, KATNB1, CASK, METTL25B, PPM1G, EIF3G, PTPA, ATP1A1, PTS, CTR9, ALDH4A1, EIF3D, ODR4, UBTF, ACACA, TIMCC, PIP5K1A, VAPA, NME1, MCM2, SPC25, KBTBD6, TCIRG1, ANXA2, LUC7L3, EIF3B, CSNK1E, MICALL1, FAH, UAP1, CMAS, TPM4, MIX23, EIF3A, SMIM5, PLCD1, ISCU, NUDT21, TSFM, POLDIP2, RPL30, CPNE3, YWHAQ, PLPBP, YWHAB, TOMM20, CHST9, ATP5PO, BLOC1S2, ALDH3A2, SYTL5, RPS16, NUP54, SEC24C, IPO5, PPAT, MSH2, RBM26, PM20D2, FAM117A, IK, VDAC2, GSTK1, SMC3, GCN1, PGK1, WDR45, EI24, ARID1B, GBP5, AK1, EFNB2, UBE2M, FOXJ3, PRMT3, ANXA7, CLUH, PPA1, ADCK1, COMMD3, UBE2L3, LDHA, CCT5, ARHGDIA, COPS4, WDR11, CCNL1, SDCBP, BAG3, LRRFIP2, PSMD14, HEATR1, MAP2K1, MAIP1, ENSA, LRRFIP1, CCDC6, SCLY, PDIA3, SCAF4, RPS7, VPS4A, FHL1, RABEP1, NDUFV1, TPH1, CIAPIN1, PDIA6, HNRNPA3, RPL15, CMC1, WBP11, DUSP3, PDCD10, PPP1R10, SF3A3, SSR1, OPA1, C1orf122, PDHB, KCTD2, LIPE, TCERG1, PRMT1, SDCBP2, PALM3, NENF, GALK1, MAP2K2, TPI1, CMC2, NDUFA10, GTF2F1, EIF5A, NT5DC2, KCTD15, VBP1, IDH3A, AASDHPPT, TRIM33, MCM4, PMPCB, SLC3A2, TRMT61A, JPT2, BID, PITRM1, IFIT5, PIP4K2B, SMCHD1, COMMD7, DNAH1, RPA3, PLS1, C10orf62, RPL5, ATG2A, BCS1L, ACSF2, VPS13D, MTHFD1L, PCBD2, HMGB1, AP3S1, CA5B, RNF40, SLC39A7, USP30, PEX2, AARS1, DIAPH1, SH3BP1, PCOLCE2, PRDX2, ACTR1A, EIF2D, PDS5B, UBE2G2, MZT2B, QSOX2, FAT4, ANXA5, DYNLL1, PI4K2A, HNRNPM, TP53, HDAC6, ARF5, CNOT10, NDUFS4, RPL31, ITGB1, HSPA8, YARS1, ZNF207, MARCKS, LSM5, PAICS, CIAO2B, SKA1, COPZ1, PARK7, GUF1, GTF2I, C9orf153, RTN3, EML4, ACSM3, CCDC77, AP3D1, GPS1, XRCC5, DIAPH3, LYPLA1, MARS2, DNAAF5, PFKM, DNPH1, UBL7, MPST, U2AF2, NOP10, KHSRP, RPLP1, ACADSB, VPS25, SEC24A, TECPR2, PKN2, CHCHD2, EEF1B2, KCTD17, AKR1B1, VCPIP1, HNRNPU, YARS2, BRPF1, CFAP251, RIOK1, DNAJC7, ATG101, TAB2, GPATCH8, PITPNB, NDUFS3, XRN2, XPO1, SRPRA, PFN1, RPS15, MMUT, RBM25, NDUFS6, NUS1, INTS14, PPP2CA, RAB28, ERCC3, ATG4A, EIF4A2, SMAD4, SNRPA, TACO1, EMC7, PTK7, SDHA, MYO1D, RBM17, HSPA4, RAVER1, VIM, SLC25A1, NSUN2, CSTB, ARPC4, LIG1, CRTAP, UNC13A, MCTS1, TUBGCP2, CTSH, NUDC, CPNE6, ATP6V1H, RANBP1, COX5B, KIF2C, HARS1, COPB1, CAST, ATP5F1D, POLE4, HDX, PRKCSH, RPS23, TRMT112, UBE2N, EIF5A2, LMAN1, ORC3, RAB5C, PEX19, TAF2, P4HB, OGT, RABGGTB, BTF3L4, LONP1, DNAJC9, CSE1L, NIPSNAP2, SNX25, HNRNPA2B1, OBI1, ERP44, RNASEH2A, SSR3, KCTD12, IPO4, CLTC, NUP155, DCXR, ARHGAP17, SLC27A4, BRK1, HOMER1, COA6, THOC2, SHMT1, THRAP3, MRPL1, SEC13, PABIR2, RNF123, GLA, RMDN3, EZR, STARD9, AIP, CDC37, TELO2, PIM1, EIF1, MAPRE2, SH3TC1, SUCLG1, LSM2, RPP38, OSBP, CSNK2A1, ECH1, ATP5MG, NAA15, SIGLEC11, ACTN1, SSRP1, BAG2, GPN1, CELF1, DBNL, TROAP, CRKL, SLC39A14, RTN4, CHMP4B, RPL38, GEMIN5, PPP4R2, PDCD5, MAPK1, RPL7A, SDF4, TRIM21, MCRIP1, VPS51, POLR2C, DHX16, ECI2, NUP50, UQCRC1, HDGFL2, ARPC3, NDUFB9, PRDX4, TFRC, UBE2K, ANP32E, HYOU1, DCUN1D5, SBDS, GAPVD1, LOC105375816, VCP, NAMPT, LSM7, HSP90AB1, PSMC2, WARS1, EPN1, AFG2A, WWP2, RACK1, ELAVL1, ETFA, VGLL4, HPS6, ECHS1, RPL28, CDC42, FAM76A, PITHD1, CFL1, PTPN1, NAP1L1, IKBIP, PRPS2, ASNS, ARPC5L, KPNB1, CTNNBL1, SLC25A6, RPLP0, DDAH2, EDC3, ATP5PD, CALM1, COL6A1, CTNNA1, DDX17, DSG2, GSS, NAPA, MRPL13, KIF3A, STAT1, SOD1, TMEM109, BZW1, ATP6AP2, PSMB3, TIMM13, CIAO1, BMERB1, EFCAB5, CCDC85C, PKN1, RPS12, RPL14, GLRX3, IQGAP1, DYNC1H1, UBA1, PELO, NUP93, BCLAF1, YME1L1, URGCP, ADK, NT5DC1, JMJD6, APRT, TXN, GSK3B, PPP1R12A, DPYSL5, RFC4, ZSWIM9, YLPM1, CEP170, HSPA4L, PLK1, COX6C, R3HDM1, UGDH, NCAPG, LAP3, PABPC1, PIAS1, SNRPF, PSMA4, TOMM34, NFYA, MRI1, FUT8, SKIC8, NMNAT3, RAB6A, HSPA5, GLO1, CHD2, CETN3, SERBP1, NSMAF, CSNK1A1, CLK1, PUM2, COPS3, E2F7, VMA22, PCBP1, DIS3, DSTN, MIS18A, SNF8, TPD52L2, RNF17, NUCKS1, ARCN1, STMN2, CCNB1, NELFE, LRRC40, GPI, RNF20, UNC45A, TCEA1, SCRIB, PFN2, BCR, COXFA4, MED1, STK38, CHCHD10, GFPT1, KATNA1, TARS2, ELP4, AHSA1, WDR45B, SCAF8, BLK, EIF3M, AGAP2, OXA1L, FUNDC2, ATG4C, TM9SF2, CEP131, PGRMC1, FXR1, HPS3, AAMDC, NACA, APC2, PIK3R4, PDAP1, IRGM, FAM3C, SIK3, CHEK1, TJP2, RPA1, USP53, GABARAPL1, APEX1, SLC39A10, XRCC4, DYNLL2, ATXN2L, FSCN1, COMMD9, C16orf96, CDC23, TTC28, ENTPD1, USP5, RTF2, RPS27, MAP3K7, SAP30BP, NDUFS2, GCM1, ELAC2, ENPP1, CADM3, PDHA1, MLF1, RPS20, ANK3, RAB35, HS1BP3, CYC1, HSP90AA1, NSF, GTF3C4, CANX, PRDX5, GART, ARL3, HMGCS1, TTLL12, UGP2, DNAJA2, OTUB1, KBTBD8, RPGRIP1, ADNP, DENR, PSMD8, JAK1, YBX1, SLC35A4, PGD, DDT, GPD1L, HMGCL, BCL2L13, BCKDK, SAMHD1, GATA6, SMC4, FLNC, SNRPB, RAN, GMPS, MICU2, MPV17L2, LSM4, TSR2, PARP2, RO60, GALNT7, ADRM1, COPS2, SPTLC2, ANKFY1, SNU13, VKORC1, PFDN5, PDLIM1, ATP6V1A, ALDH9A1, HSPA1A, PIGT, ALYREF, CTNNB1, GTPBP1, PPP1CB, KIF5A, CAMK1, SPICE1, PRSS27, NCOA5, MIF, RPS28, FBXO30, ISOC2, OAT, HOXA1, TSPOAP1, UBAP2L, DDX19A, ODF2L, SPAG9, NAP1L4, NFATC4, SIX4, PFDN4, CS, RPN2, DOCK7, PPP2R1A, LAMP2, GINS4, MOB1A, ENO1, ALDH18A1, UBAP2, TSLIG2, YIPF3, PPID, MID1, UFL1, PFDN2, PAIP2, MYH10, GPRASP2, ROCK2, CCDC88A, PSMB1, ZFAND2B, SLC7A5, ACAT1, EIF5B, DHDDS, ABLIM1, PPP5C, KCTD5, DHX15, DDX3X, SCP2, MTMR12, IPO8, ATG7, ATP5PB, NONO, LRWD1, PDIA5, PSMD3, EXOC7, CCPG1, SMC2, EXOC1, MYO6, UQCC2, HOXB9, TDRD3, PLAA, UPF2, ABCF1, POFUT1, TPM3, UBE2S, DDX23, TUBB6, CBR1, USB1, UBE2C, FASTKD5, RABL3, VPS50, DDX1, MAFB, FABP5, PPIB, HSD17B12, MEN1, NDUFA13, PCF11, RAB1A, GGCT, MRPL49, COX7C, PHGDH, GIGYF2, NUDCD1, SMARCAD1, NEDD4, SLITRK5, TIMELESS, UCHL1, CAP1, EPS15, AXIN1, LRRC27, TUBB3, ALG13, POLA2, SNRNP200, EXOSC2, PKM, SNRPD2, EGLN1, BLVRA, TXNDC9, CPNE1, IMPDH1, FASN, CKB, KBTBD7, PPM1F, CSRP2, TBC1D2B, AP1AR, PECR, UBAC1, UNG, RTCA, NAE1, SRP54, CPSF7, TBX1, RUFY1, G3BP1, GLCCI1, HNRNPUL1, CEP85, TMED4, PYCR1, RPL10, ATP6V1D, RANGAP1, PAK4, HNRNPH1, KPNA4, NAA50, PLS3, SEC23B, IDI1, SPART, MORC3, FUNDC1, EGFR, GOT2, RPS18, DNAJC30, DFFA, FARSA, H1-2, PSMC3, APAF1, ILKAP, HBS1L, MTREX, RPL9, SRI, GSTO1, PPIA, WDR48, ALDH1L1, TFCP2, SF1, POLE, SCYL2, WDR12, ANKRD7, SATB2, STK26, GET3, MCM3, RPN1, GTF2A2, DCTN2, LRPPRC, NDUFA5, SPATA7, ARK2N, SLC25A3, CSNK1D, AP2A2, CNBP, PRPF6, XPO7, ODAD4, DUT, OR10C1, KAT7, CSTF3, CNN3, GPR162, PSAP, LRRC9, LSM6, DNAJC11, CMPK1, DNAJB1, CDC45, CHERP, MTHFD2, RTRAF, EVC, MTPN, U2SURP, ANKLE2, TAB1, PSPH, BORCS5, ZNF483, OSBPL3, ADD3, NEDD8, PSPC1, PUS1, IWS1, AP3B1, WDR17, COA4, NR2C1, TSN, ROBO3, STUB1, ZIC2, KTN1, TUBB4A, WDHD1, HPS5, ABCD3, ACTB, NBR1, MMGT1, COLGALT1, MRRF, TTC27, NUMB, CAPNS1, ILF2, YWHAE, EEF1G, RFC1, PPP6R3, SSU72, ALDH2, EIF4G1, RPS6, ARPC5, TIMMDC1, MTM1, RETREG2, USP22, TMEM263, METTL15, NDUFA8, GNPDA1, WDR44, TWF2, NSMCE4A, ALDH6A1, ORC4, ARMC6, PIBF1, CAND1, AIFM1, DPYSL3, CEP70, KCTD1, HSPA9, PYCR3, RCC2, RWDD2A, COPS8, EFTUD2, BAG6, ATG3, PFDN1, ATP5MF, SART3, XRCC6, PSMD12, KNTC1, FDPS, UBE2O, VARS1, RPS14, CTNND1, MCM6, EIF4H, TGFB3, SPAG6, OCIAD1, SRSF2, ALDH1L2, EMC8, MYH9, HEATR3, CDK5RAP3, PDE12, BNIP1, TTN, SMG6, ELOC, CNN2, PPP2R5C, HNRNPH2, PSMG1, CYB5R3, YRDC, ABCF3, RSBN1L, HDAC2, CCT6A, MYL9, MYRFL, HMGN5, ERO1A, SRRM1, NTMT1, MRPL37, AFF4, NEU4, GBE1, NHLRC2, PIAS4, SUPT6H, COA5, MRTO4, MFN1, ACOT7, TTLL6, CDK5, ECD, IPO9, CEP112, PTMS, ATG13, ACAT2, CDV3, UNC13B, GPR12, CAPZA1, G6PD, NANS, PPFIA1, ZFYVE16, SNX8, ANXA11, SRRT, SKP1, FAM117B, DNAJC5G, MCM7, CCT4, RABGAP1, CLK3, GRIPAP1, TXLNA, DNAAF2, CIT, SUPT16H, PRKAR1B, PRDX1, CRTC2, CKMT1A, SEC62, SPINDOC, S100A13, NUCB2, FAM91A1, GLUD1, FKBP8, JADE3, PPP1CA, UCKL1, NCAPD2, SCD, KIF7, PSMC6, KIAA0586, ENAH, RPL4, RAP1GDS1, OCRL, ARHGAP21, ARHGEF18, PI4KB, CFAP298, PRPF19, EMC2, QPCTL, SLC25A13, CTBP2, NASP, SMNDC1, HMOX1, PRPSAP1, LETM1, CAPZB, TRPT1, RNF25, EPB41L3, EPRS1, TMED9, GPKOW, SEC31A, ALDH16A1, VPS18, ADSS2, RPL27, UBQLN1, DRG1, HSF1, TOMM70, CDH2, ELP1, C1GALT1, NINL, FLII, STMN1, BPNT1, EIF4B, BCAT1, DBI, MNAT1, NFXL1, VDAC3, SEMA4G, AAMP, MALSU1, EIF1AX, EIF5AL1, GCLM, DBR1, PEPD, KLC2, PRRC1, GRIN3A, COLEC12, GLOD4, TPSG1, ERP29, POLD1, DNAJC8, POLE3, CLCC1, NEIL1, NCOA7, RNPEP, TOX4, RPL6, TRAPPC12, TAGLN2, MCCC2, MAP4, MTG1, ATP5ME, SNRPA1, RCN1, USP15, HDAC1, C18orf54, SPDL1, OXSR1, FUBP1, CHID1, VPS11, CISD2, PDCL, GAK, SRPRB, EIF2S2, ATP6AP1, SRSF6, CACYBP, RIPK1, TFG, WDR87, RAD18, BRD4, SPEN, UMPS, RETREG3, CRYZL1, SMAD5, TMOD4, CKAP4, BACH1, PRSS1, PRRC2A, DDOST, KARS1, PSMA6, MYO18B, CTSA, WARS2, TJP1, ATN1, RAD54L2, SLK, DRG2, TIMM44, PRPF38A, TBK1, TMPO, HSPA1B, WAC, TARDBP, MYCBP, GMFB, TMCO1, SLC30A6, HSDL2, OR10AC1, CHMP2B, PEF1, IDE, INIP, RPS5, UBXN4, PFAS, DIP2B, PLBD2, IRGQ, CCNT2, PTPN23, EIF2S1, VAMP3, TBR1, FAR1, HIGD2A, SUN1, SCAMP3, ALB, C9orf78, PDE6D, NELFA, EEF1A2, ERI3, NSUN7, PFDN6, ERAL1, SLC16A1, PSMB2, TRMT10C, RPL13, VPS39, AK2, KPNA2, HSD17B10, KRIT1, GAPDH, MYH14, MRPL12, RPSA, CLPP, KPNA1, DTNBP1, RUVBL1, HNRNPA1, PAWR, RPS2, BTF3, PPM1A, AP3M1, IGF2BP1, COPS6, ACTR1B, IRF3, TLE3, HNRNPD, TESC, CPOX, WDR77, FBXO5, DLC1, MAT2B, TENT5C, ARFGAP2, PCNP, TALDO1, PCMT1, MCFD2, QSOX1, DHX38, RBM39, PSMF1, CLNS1A, ATXN3, RDH14, EHD1, SRSF1, OSBPL9, NPEPPS, RTCB, USO1, HK1, SLC25A4, CDCA2, GRN, RAB7A, RIDA, TMEM43, EIF6, PRPF31, AFG3L2, BIRC5, XPOT, COX6B1, FTH1, STOML2, RPL8, RAP1GAP, HGS, PML, RPL3, NDUFB10, TRIM24, AP1M1, ATP5F1A, ADISSP, FILIP1L, SUMO2, CLTA, EEF1A1, RUFY3, PBXIP1, WWOX, ZYX, SUB1, DDB1, OFD1, SLC25A24, MYO1C, CORO1C, SMAD3, MED4, PSME2, PAAF1, PRKCI, MSH6, ZC3H15, TNPO1, NEBL, BRCC3, POLD3, RAD23B, ACADM, BSG, MTCH2, IPO7, UFD1, SF3B6, BLVRB, TMX2, ATAD3A, SLC25A10, ARF1, CDKL5, MRPL14, TARS1, TBCA, NDC80, BUB3, RBM5, ANP32B, DNAJB11, PRIM1, ACTR3, AZI2, SHOC2, NAA25, SLC39A6, CBL, SDE2, MDH1, RAD23A, SREK1, COX7A2, SUCLG2, EIF2A, RECQL, DPM1, POLR1D, WDR5, SMC1A, PABPC4, AKAP11, EIF4A3, EIF4EBP1, ABRACL, NPC2, AMOT, CEP63, SEC23A, SNRNP70, PSMD1, PNPT1, GTF2A1, MICOS10, PDLIM7, ABCE1, CUL5, G3BP2, HADHA, UPF1, POU3F2, PTRHD1, RPRD1B, TIGAR, NEDD4L, VPS37C, ME2, OLA1, PSMD2, ACO2, ME1, COPS5, SSB, PLEKHA2, CCT3, MRPL10, RNF14, LSM8, PYGL, LASP1, CFL2, SKIC3, RNGTT, UBQLN4, COX5A, SRP72, ACSL3, AGAP3, HTR1D, VTI1B, HSP90B1, CDK4, TBCE, PRMT5, WAPL, PDLIM5, GINS2, RAB3GAP1, DHX40, NDUFS7, ST13, RPAP3, TBPL1, CCDC18, CDK11A, CTPS1, HMGB3, RPS4X, METTL14, DNPEP, TXNDC12, RTF1, CNRIP1, PAFAH1B2, SETMAR, NFS1, RIPOR1, PYCR2, FAM120B, PRTFDC1, APP, IMPDH2, AHSG, CLASP2, NSRP1, NDUFV2, ABCB5, RBX1, CLPB, SPTLC1, CRBN, TERF2IP, ABTB3, ZRANB2, CBX5, PSAT1, PTPRD, SAE1, HSPD1, ECSIT, PSMA5, TKT, RPL23, TWF1, RPRD2, DLD, ISYNA1, TOM1L2, PSMC5, RPL18, RABL6, ANP32A, MTO1, XPO5, HDGF, XRN1, TTF2, LRRC59, ABAT, DIP2C, MARCKSL1, SMU1, HELLS, FARSB, POLR3H, PTBP1, SPIN3, GINM1, NAA10, RDX, SPC24, HAUS6, PPIH, CDC123, USP47, FH, PCCB, RARS1, YWHAG, HSPA12A, TK1, HSPE1, POLA1, PNKP, MAP4K4, ACTR2, FLNA, MED15, MCM10, SAMM50, TST, SYNCRIP, RPS19, DNM1L, CALR, SNAP29, DCAF7, GSPT1, PPME1, NDUFB7, NT5C, RAD50, ABCC1, BLTP3A, TUFM, PCNA, CBFB, ORC2, HNRNPDL, TXLNG, APEH, HMGB2, CPSF6, AP2S1, HNRNPH3, KIF5B, ATG16L1, NUDT16, PBRM1, TLN1, COPB2, CUL4B, YY1, MIB1, ABHD10, TNRC6B, ALDOA, METTL3, USHBP1, TMX1, RAB3GAP2, PFKL, LRBA, AGL, C17orf75, SPAST, EIF3K, STRAP, CA2, IQSEC1, CSNK2A2, TADA3, ACOT13, GNS, PPP3R1, CALU, PPP1CC, PKP2, HIP1R, PAXBP1, HNRNPK, IMPA1, SNUPN, RFX2, XIAP, BABAM2, PI4KA, HMBS, CSK, SUGT1, POLR1C, RUVBL2, TPX2, ATG12, SH2D3A, EIF3H, TMOD3, PRKDC, TP53BP2, PRDX3, SSX2IP, MTHFD1, ERCC6L, SLAIN2, PIN1, UBA2, PSMB4, SNRPE, NPLOC4, PRPF8, SF3B2, GUK1, DNMT1, HNRNPAB, PIP4K2C, HADHB, TRIM10, PCDHA8, CAMSAP3, ANKDD1A, GRB2, LRPAP1, MTMR10, PDCD2, SMAD1, TIMM8B, GRPEL1, PIP4K2A, TOM1, PRKAR2A, FNDC3B, TSLIG3A, PPIL4, MATR3, ETFB, PSMD11, ORC5, ATP6V1E1, ESPL1, PDS5A, AMPD2, GDI1, CHD1, CARS2, BOC, BCCIP, LDHB, FAF2, PHB2, RPS3, SSBP1, UBE2V2, FAM76B, NOSIP, SEL1L, GAS2L2, ITSN1, MEPE, STIM2, RBM3, RABEP2, ARHGEF38, SNRPD3, OPTN, RING1, RPRD1A, NDUFB11, TBC1D15, ATG4B, SQSTM1, AP1B1, DDX42, PDIA4, TUBA1A, EEFSEC, FNDC3A, PSMA2, ATXN2, CIP2A, CRMP1, NT5C2, SAAL1, ARHGEF39, UQCRH, YTHDF2, RPS3A, PIR, MDH2, ASB16, HADH, GRK2, NDUFA9, KPNA3
